Paper: PMC5072430
Source: Rummagene, which extracts columns of genes from supplementary tables. Genes are given as human symbols even where the study used another organism, and not in the table's order.

Column: cdd201639x5.docx-0-gene_symbol
Caption: Click here for additional data file
Genes (11): CCNA2 CCND1 CSF2 CXCL8 HSPA14 HSPA1A IL6 MAP2K2 PCK2 PLAU SGK1

Column: cdd201639x4.xlsx-PEA1_low_vs_high_glucose-Supplementary_Table_S1_full_list_of_differentially_expressed_genes_in_PEA1_cells_upon_glucose_deprivation
Caption: Click here for additional data file
Genes (1850): AARS1 ABCC3 ABCC4 ABCE1 ABCF1 ABHD16A ABHD17C ABITRAM ABTB1 ACAD11 ACAD9 ACCS ACER3 ACO1 ACOT4 ACSL3 ACSS2 ACTG1 ACTL6A ACTR10 ACTR1A ACTR1B ACTR6 ACY1 ADA ADAMTS1 ADD1 ADGRG1 ADHFE1 ADI1 ADIPOR2 ADM ADM2 ADO AEBP1 AGBL5 AGPAT5 AGTRAP AHCTF1 AHNAK2 AHSA1 AIF1L AIP AK3 AKIRIN1 AKR1A1 AKR1B10 AKR7A2 AKTIP ALDH1L2 ALDH2 ALDH3B1 ALDH4A1 ALDH5A1 ALDH6A1 ALG1 ALG8 ALKBH5 ALKBH7 ALOX5AP ALPK2 ALPP ALX1 ALYREF AMD1 AMZ2 ANAPC11 ANAPC7 ANGPTL4 ANKRD1 ANKRD17 ANKRD33 ANKS1A ANLN ANP32B ANPEP ANXA3 AP1S2 AP2S1 AP5M1 APBB3 APEH APEX1 APPBP2 ARHGAP19 ARHGAP4 ARHGDIB ARHGEF2 ARHGEF35 ARID3A ARID3B ARID4B ARL2BP ARL4C ARL5A ARL6IP1 ARMC7 ARMCX1 ARMCX2 ARPC4 ARPC5L ARRDC2 ARSD ASAH1 ASF1A ASF1B ASH2L ASNS ASPM ASS1 ATAD2 ATAD3A ATF4 ATG14 ATG7 ATL2 ATP13A1 ATP1B3 ATP5F1D ATP5MJ ATP6V0B ATP6V0C ATP6V1B2 ATP9A ATPSCKMT ATRAID ATXN7L3 AURKA AVEN AVPI1 B3GALT6 B4GALT5 B4GALT7 B9D1 BACC1 BAG3 BAMBI BASP1 BAZ1A BBLN BBS2 BCAR1 BCCIP BCKDHA BCL2L12 BCL9 BEGAIN BEX4 BHLHE40 BIRC5 BIVM BLTP3A BLVRA BLVRB BNIP3 BORCS7 BPNT2 BRD2 BRICD5 BRPF3 BRWD1 BTG1 BUB1 BUB1B BUB3 BYSL BZW2 C19orf33 C1QTNF1 C1orf50 C1orf53 C2orf76 C7orf25 C7orf57 C9orf40 CA12 CA2 CABYR CALM3 CALML4 CALR CAMK2G CANT1 CAP1 CARM1 CARS1 CASC3 CATSPER1 CAVIN3 CBFB CBL CCAR1 CCDC102A CCDC117 CCDC127 CCDC137 CCDC138 CCDC174 CCDC198 CCDC24 CCDC28A CCDC86 CCDC90B CCDC97 CCM2L CCN2 CCNA2 CCNB1 CCNB2 CCND1 CCND3 CCNDBP1 CCNE1 CCNF CCNG2 CCNO CCNQ CCNYL1 CCS CCT4 CCT5 CCT6A CCT6B CCT7 CCT8 CD2BP2 CD40 CD59 CD68 CD82 CD99L2 CDA CDC123 CDC16 CDC20 CDC25A CDC25B CDC34 CDC42EP2 CDC42EP4 CDCA2 CDCA3 CDCA4 CDCA5 CDCA8 CDH1 CDHR1 CDK2 CDK2AP1 CDK2AP2 CDK5RAP3 CDK7 CDK9 CDRT4 CEBPB CEBPG CELF1 CELSR3 CEMIP2 CENPA CENPB CENPE CENPF CENPL CENPO CEP41 CEP55 CES2 CETN2 CFAP69 CFB CFI CHAC1 CHAF1A CHCHD3 CHCHD5 CHLSN CHMP4A CHMP5 CHORDC1 CHPT1 CHRAC1 CHST12 CIAO2B CIAPIN1 CIC CIRBP CKAP2 CKAP5 CKS2 CLBA1 CLCF1 CLDN1 CLDN12 CLIC3 CMC2 CMTM3 CMTM8 CNIH1 CNOT7 CNOT8 CNPPD1 CNPY3 CNTNAP1 COASY COG2 COIL COL4A1 COL4A2 COL7A1 COMMD1 COPA COPS7A COQ5 COX6B1 COXFA4L3 CPD CPNE1 CPOX CPQ CPT2 CPVL CREB3L4 CREG1 CRELD2 CRIPT CRK CRKL CRLS1 CRTAC1 CSF2 CSRNP1 CSRNP2 CSRP1 CST3 CST6 CTBP1 CTBS CTH CTSA CTSD CTSF CTSL CTSO CTSV CTSZ CTXN1 CUL5 CUL9 CUX1 CWF19L2 CXCL2 CXCL8 CYB561D1 CYB5B CYB5D2 CYBRD1 CYP1B1 CYP20A1 CYP24A1 CYTH2 CZIB DAB2 DAG1 DAXX DAZAP1 DBN1 DBNDD1 DBNL DBR1 DCAF12L1 DCAF6 DCLRE1C DCP2 DCTN4 DCTN5 DCTPP1 DCUN1D5 DDIAS DDIT3 DDIT4 DDX24 DDX39A DDX3X DDX46 DDX50 DDX55 DDX59 DECR1 DEFB1 DEGS1 DENND5A DENND5B DET1 DEXI DGCR6 DGCR6L DGLUCY DHRS3 DHRS4 DHRS4L2 DHX15 DHX30 DIAPH1 DIP2B DIPK2A DKC1 DLAT DLGAP5 DLL3 DMAC2L DMTF1 DMWD DNAAF10 DNAAF11 DNAAF5 DNAJA1 DNAJA2 DNAJB1 DNAJB11 DNAJB2 DNAJB6 DNAJB9 DNAJC13 DNAJC14 DNAJC25 DNAJC5 DNAJC7 DNAL4 DNM3 DNMT1 DNPH1 DOCK1 DOCK11 DOCK2 DOLK DPCD DPY19L4 DRAM2 DUT DXO DYRK4 E2F3 EAPP EBI3 EBNA1BP2 ECHDC2 ECT2 EDEM2 EDN1 EED EEF1A2 EEIG2 EFCAB14 EFEMP1 EFEMP2 EFHD2 EFNA1 EGLN1 EGLN2 EHBP1L1 EID2 EIF1B EIF2A EIF2AK2 EIF2S1 EIF3B EIF4A2 EIF4A3 EIF4E2 EIF4EBP2 EIF4G2 EIF5A2 ELF3 ELOC ELOF1 ELOVL6 ELP2 EMC2 EMC4 EMC6 EMC8 ENOSF1 ENTR1 ENTREP3 EPAS1 EPB41L5 EPCAM EPDR1 EPHX1 EPHX2 EPM2AIP1 EPRS1 ERCC2 ERCC6L ERF ERGIC3 ERICH1 ERMAP ERP29 ERRFI1 ESD ESPL1 ETF1 EVA1A EVA1B EWSR1 EXOSC4 EXOSC5 EXOSC6 EXTL3 EZH2 EZR F12 F2RL1 F8A1 FAABTP FAAP100 FAAP20 FAHD2B FAM107B FAM111A FAM117B FAM131A FAM13B FAM149A FAM149B1 FAM168B FAM171A1 FAM174B FAM199X FAM217B FAM219B FAM234A FAM241B FAM32A FAM3A FAM53C FAM81A FAM91A1 FASTKD2 FASTKD3 FASTKD5 FBXL18 FBXL2 FBXO15 FBXO32 FBXO33 FBXO34 FBXO5 FCSK FEN1 FGF2 FGFRL1 FGGY FHDC1 FHL1 FHL3 FICD FIGNL1 FIS1 FJX1 FKBP4 FLNB FN3KRP FNBP1 FOXJ3 FOXL2NB FOXM1 FOXN2 FRAT2 FRMD6 FSCN1 FSD1 FSTL1 FUCA1 FUNDC1 FUOM FXYD5 FZD4 G6PC3 GABARAPL1 GADD45A GAL3ST1 GALC GALNT10 GALNT14 GALT GANAB GAPVD1 GAS2L3 GBA1 GCAT GCC1 GCDH GCLM GCNT3 GEMIN4 GET1 GFOD1 GFRA1 GGA2 GGH GIPC1 GLA GLMP GLO1 GLRX3 GLRX5 GLT8D2 GLYR1 GMCL1 GMFB GNA11 GNB1 GNB2 GNPTG GOLGA5 GOLGB1 GON7 GOT2 GPSM2 GPX3 GPX7 GRN GRPEL1 GRPEL2 GRSF1 GRTP1 GSDME GSPT1 GSS GSTK1 GSTM2 GSTO1 GSTO2 GSTP1 GSTT1 GTF2A2 GTF2E1 GTF2E2 GTF2H5 GTF2IRD2B GTF3C1 GTF3C3 GTSE1 GXYLT1 H1-0 H1-10 H2AC17 H2AX H2AZ1 H2BC12 H3-3B HASPIN HAUS4 HAVCR1 HCFC1 HDAC2 HDAC4 HDAC6 HDDC2 HDDC3 HDGF HDHD2 HEATR5B HELZ HELZ2 HERPUD1 HES6 HHAT HIBADH HIC2 HIGD2A HJURP HKDC1 HLA-B HLA-E HMGB3 HMGCL HMGN1 HMMR HMOX1 HNF1B HNRNPAB HNRNPC HNRNPD HNRNPK HNRNPL HNRNPM HNRNPUL1 HOGA1 HOMER2 HOXA5 HSBP1 HSD17B12 HSD17B8 HSDL2 HSP90AA1 HSP90AB1 HSP90B1 HSPA14 HSPA1A HSPA1B HSPA2 HSPA4 HSPA4L HSPA5 HSPBAP1 HSPH1 HTRA1 HYOU1 IAH1 IBTK ICA1 ICMT ID1 ID2 ID3 IDNK IFI27L2 IFI35 IFI44L IFIT2 IFITM2 IFITM3 IFT122 IFT38 IGDCC4 IGFLR1 IKBIP IKBKE IL32 IL6 ILF2 ILF3 IMP3 IMPDH2 INAVA ING2 INO80C INPP1 INPP4B INTS15 INTS5 INTU IP6K1 IPO11 IPO9 IRAK1 IRAK2 IRAK3 IRF3 IRF9 ISCA1 ISCA2 ISCU ISG15 ISL1 ITFG1 ITFG2 ITGA11 ITGAE ITGB2 ITGB4 ITPKA ITPR3 IVD IVNS1ABP JADE2 JAK1 JKAMP JMJD1C JPT1 JUN JUP KANSL3 KATNB1 KCNK3 KCTD5 KCTD9 KDM2A KIAA1191 KIF11 KIF14 KIF1C KIF20A KIF20B KIF23 KIFAP3 KIFC1 KLF11 KLF15 KLF4 KLHDC3 KLHDC4 KLHL12 KLHL24 KLHL35 KMT2A KPNA2 KPNA3 KRCC1 KRT80 KRTCAP2 KTN1 L3HYPDH LAGE3 LAMA5 LAMB1 LAMC2 LAPTM4A LAPTM4B LARP6 LARS2 LBR LCLAT1 LCN2 LDHA LDLR LEO1 LEPROTL1 LETMD1 LGALS1 LHFPL2 LHPP LIAT1 LIMA1 LIPC LITAF LLPH LMCD1 LMO4 LOX LOXL4 LPAR2 LPXN LRATD2 LRFN3 LRMDA LRP10 LRP8 LRPAP1 LRR1 LRRC3 LRRC42 LRRC8E LRRFIP1 LRRN4 LSM1 LSM10 LTB LTBP2 LTV1 LUC7L3 LUZP1 LXN LYAR LYPLAL1 LYRM1 LYRM2 LZTS1 MAD2L1 MAEA MAF1 MAFF MAN1B1 MAN2B2 MAN2C1 MANF MAP2K2 MAP3K11 MAP3K8 MAPK9 MAPKAP1 MAPRE1 MARF1 MASTL MATN2 MBD2 MBOAT7 MCM3 MCRIP1 MCU MDP1 MED6 MED8 MELK METRN METTL1 METTL13 METTL21A MFAP3 MFF MGME1 MGST3 MICB MICU2 MIEF1 MIF MIF4GD MIMS1 MIS12 MIS18BP1 MLLT11 MLPH MLST8 MMD MMP7 MOB1A MOCOS MOCS1 MOCS2 MORF4L2 MORN2 MPRIP MRFAP1 MRFAP1L1 MRGBP MRM3 MRPL12 MRPL33 MRPL34 MRPL35 MRPL36 MRPL40 MRPL41 MRPS11 MRPS15 MRPS26 MRPS30 MRPS6 MRTO4 MSANTD3 MSI2 MSRA MST1 MSTO1 MT1A MT1E MT1F MT1G MT1M MT1X MT2A MTA1 MTAP MTF2 MTHFD1L MTHFD2 MTMR10 MTMR4 MTMR9 MTO1 MTPN MTRF1L MUL1 MVD MVP MX1 MXD1 MXD3 MXRA7 MYC MYDGF MYEOV MYH10 MYH9 MYL5 MYL9 MYLIP MYNN MYO19 MYO1E MYO5C MYOF MYPOP NAA38 NAA50 NAA60 NAAA NABP1 NAGK NAP1L1 NARF NARS1 NASP NAT9 NAXE NCAPD2 NCAPD3 NCAPG NCBP3 NCOA7 NCOR2 NCR3LG1 NCS1 NCSTN NDC80 NDFIP2 NDRG1 NDUFA1 NDUFA11 NDUFA8 NDUFAB1 NDUFAF1 NDUFAF3 NDUFAF6 NDUFAF7 NDUFB2 NDUFB5 NDUFS3 NDUFV2 NECAP2 NECTIN2 NEDD4L NEIL3 NEK6 NELFCD NEMP1 NET1 NETO2 NEU1 NEURL2 NEURL3 NFE2L1 NFIA NFIL3 NFIX NFKBIA NFXL1 NGEF NGF NGLY1 NHERF1 NHLRC2 NIBAN1 NINJ1 NIP7 NIPA1 NIPA2 NKRF NLGN2 NMB NMD3 NME1 NME4 NOA1 NOCT NOLC1 NOP16 NOP56 NOP58 NOSIP NPC1 NPLOC4 NPRL2 NR1H3 NRAS NRBP2 NSMCE1 NSUN2 NT5C NUAK2 NUCB2 NUCKS1 NUCLEOLIN NUDC NUDT14 NUDT18 NUDT22 NUDT6 NUF2 NUFIP2 NUP42 NUP62 NUP85 NUP93 NUSAP1 NXPH2 NXT1 OGA OGFRL1 OGT OIP5 OPA1 OPTN ORAI1 ORC6 OS9 OSCP1 OSMR OSTC OXCT2 OXR1 P2RX4 PABPC1L PABPN1 PAF1 PAICS PAK2 PAM PAN2 PANK3 PANX2 PARP3 PARPBP PAX8 PCBD1 PCBP1 PCCB PCDH20 PCED1A PCF11 PCGF1 PCK2 PCM1 PCMT1 PCNT PCNX3 PCYOX1L PDE6B PDIA4 PDIA5 PDLIM7 PDS5A PDSS1 PDSS2 PDZK1IP1 PEDS1 PELO PEX11B PEX16 PEX19 PFKFB3 PFKFB4 PFN4 PGAM1 PGAM4 PGAP3 PGBD5 PGD PGK1 PGM2L1 PHACTR2 PHAX PHB1 PHF11 PHF13 PHF19 PHF23 PHF5A PHGDH PHIP PHLPP2 PHYH PHYHD1 PHYKPL PIF1 PIGA PIGG PIGP PIK3C2B PIM2 PIMREG PIN1 PISD PITPNB PKMYT1 PLA2G4B PLAAT3 PLAGL2 PLAT PLAU PLCB4 PLCXD1 PLD1 PLEKHA7 PLEKHH3 PLGRKT PLIN3 PLK1 PLK2 PLOD1 PLPP2 PLPP3 PLPP5 PLPP6 PLS1 PLSCR1 PLSCR3 PLTP PMEPA1 PMPCB PNKP PNMA8A PNN POFUT4 POGLUT1 POGLUT2 POGLUT3 POLA1 POLE2 POLE3 POLR1E POLR1H POLR2A POLR2B POLR2D POLR2F POLR2G POLR2J POLR3GL POM121C PON2 POP1 POP7 PPA2 PPARGC1B PPAT PPCS PPDPF PPIA PPIB PPIF PPIL1 PPIL3 PPOX PPP1CC PPP1R11 PPP1R15A PPP1R18 PPP2CA PPP6R3 PPTC7 PRAG1 PRC1 PRCC PRDM4 PREB PRELID1 PRKCH PRKCI PRKCSH PROSER2 PRPF31 PRPF4 PRR11 PRR7 PRSS23 PRTFDC1 PRXL2C PSAP PSEN2 PSMA2 PSMB10 PSMB2 PSMB4 PSMC3 PSMD1 PSMD8 PSME3 PSME3IP1 PSME4 PSMG3 PSRC1 PSTK PTBP1 PTDSS1 PTGES3 PTGS1 PTPN1 PTPN2 PTPN20 PTPRJ PTPRM PTRH1 PTRHD1 PTTG1 PUF60 PUM1 PWP1 PYCR1 PYGB PYGL PYROXD2 QNG1 QSOX1 RAB24 RAB2B RAB33B RAB38 RAB3GAP2 RAB5IF RAB7A RAB8A RAB8B RAB9B RACGAP1 RAD23A RAI1 RALA RALY RAN RANBP1 RANGAP1 RAP1GAP RAP1GDS1 RAP2A RARRES2 RB1CC1 RBBP8 RBKS RBL2 RBM12 RBM14 RBM17 RBM23 RBM47 RBMS2 RBPJ RDH10 RDH11 RDH13 RELB REX1BD RFC3 RFLNB RFTN1 RFWD3 RFX7 RHBDD1 RHBDF2 RHOB RHOD RHOG RIC8B RILPL1 RIMKLB RIMS2 RIN1 RING1 RIOK2 RMI2 RMND5B RNASEK RNF103 RNF11 RNF114 RNF167 RNF181 RNF19B RNF213 RNF26 RNFT2 RNH1 RPA1 RPL10A RPL12 RPL13A RPL17 RPL26 RPL26L1 RPL30 RPL35A RPL39 RPL4 RPL5 RPL6 RPN2 RPS19BP1 RPS26 RPS4X RPUSD1 RRAGA RRAGB RRAS2 RRM1 RRP1B RSRC2 RTCA RTL8C RTN4IP1 RTTN RUNDC1 RUSC1 RUSF1 RWDD2A RXRA S100A10 S100A11 S100A13 S100A4 S1PR5 SAA1 SAA2 SAA4 SAC3D1 SACK1D SACK1H SAFB SAFB2 SAMM50 SAP130 SAP30 SAP30L SAR1A SAT1 SBNO1 SCG5 SDC2 SDC4 SDF2L1 SDHAF1 SDHAF2 SDHAF3 SDSL SEC11C SEC22A SEC23B SEC24D SEC61A2 SELENOI SELENOK SELENOS SELENOW SEMA4F SEMA6A SEPHS1 SERBP1 SERF2 SERPINA1 SERPINB1 SERPINH1 SERTAD4 SETD1A SETDB1 SETDB2 SETX SF3A3 SF3B4 SF3B6 SFSWAP SFXN1 SGK1 SGO1 SGTA SH3BP4 SH3D19 SH3GLB1 SH3RF2 SHISA2 SHMT2 SHOC2 SIDT2 SIL1 SIN3A SIRPA SIRPB1 SIRT5 SIX4 SKA3 SKAP1 SKIDA1 SKP1 SKP2 SLBP SLC10A4 SLC11A2 SLC17A3 SLC19A1 SLC1A3 SLC1A5 SLC22A15 SLC25A12 SLC25A13 SLC25A17 SLC25A44 SLC27A3 SLC29A4 SLC2A4RG SLC33A1 SLC35F5 SLC35G2 SLC36A4 SLC38A10 SLC38A2 SLC39A10 SLC39A11 SLC39A3 SLC3A2 SLC44A1 SLC47A2 SLC5A6 SLC61A1 SLC66A3 SLC7A1 SLC7A6 SLCO4A1 SLF2 SLFN5 SLITRK3 SLITRK4 SLITRK5 SLX4 SMARCA4 SMC4 SMNDC1 SMOX SNAPC1 SNAPIN SNIP1 SNRNP35 SNRNP40 SNRNP70 SNRPA1 SNRPB SNTB1 SNTB2 SNX4 SOD2 SOD3 SON SOWAHC SP4 SPAG7 SPATA20 SPC25 SPDL1 SPECC1L SPG11 SPHK1 SPHK2 SPINT2 SPP1 SPRTN SPSB3 SPTAN1 SQOR SRRM1 SRRT SRSF2 SRSF7 SRSF9 SSB SSH3 SSU72 STAG1 STAMBPL1 STARD7 STAT2 STAT5A STC2 STIP1 STK26 STK3 STK32B STK36 STOM STOML1 STOX2 STRADB STX7 STX8 SUCLG2 SUGP2 SUMF1 SUMF2 SUMO3 SUPT16H SWAP70 SYBU SYT11 SYVN1 TACC1 TACC3 TACO1 TAF10 TAF5 TAGLN TARBP1 TATDN1 TAX1BP3 TBK1 TBPL1 TCERG1 TCF25 TCF3 TCP1 TCTN1 TDG TEAD2 TEDC1 TENM4 TENT4A TENT4B TESC TFAP2A TFDP1 TFDP2 TFRC TGFB1I1 TGFBRAP1 TGIF1 THAP11 THEM6 THG1L THOC6 THOP1 THRAP3 TIGD2 TIGD7 TIMM21 TIMM22 TIMM9 TIMP1 TINF2 TIPE1 TJAP1 TK1 TK2 TKFC TLCD5 TLK2 TM4SF18 TM4SF4 TM6SF1 TM7SF2 TM9SF2 TMBIM4 TMED4 TMEM11 TMEM115 TMEM116 TMEM120A TMEM132A TMEM134 TMEM138 TMEM141 TMEM14A TMEM14C TMEM154 TMEM158 TMEM183A TMEM184B TMEM185A TMEM205 TMEM209 TMEM214 TMEM216 TMEM219 TMEM230 TMEM245 TMEM250 TMEM254 TMEM256 TMEM42 TMEM43 TMEM50B TMEM54 TMEM62 TNF TNFAIP2 TNFAIP3 TNFRSF11B TNFRSF1A TNIP1 TNPO2 TOB1 TOM1 TOP2A TOR1A TOR1B TP53I3 TPI1 TPM1 TPMT TPP1 TPRG1L TPST1 TPST2 TPX2 TRA2A TRAPPC6A TRIB3 TRIM38 TRIM47 TRIP10 TRIP13 TRMT10C TRNP1 TROAP TSC22D3 TSEN15 TSPAN33 TSPAN9 TSTD1 TTC1 TTC19 TTC31 TTK TTLL12 TTPAL TTYH3 TUBA1A TUBA1C TUBB TUBB4B TUBB6 TUBD1 TUBE1 TUBG1 TUBG2 TUBGCP4 TUFT1 TXNIP TXNRD1 TYRO3 TYW3 UBA3 UBASH3B UBE2C UBE2G1 UBE2L3 UBE2M UBE2V2 UBE3C UBL4A UBQLN2 UBTD1 UBTD2 UBXN4 UCHL5 UCK1 UFC1 UFSP2 UGT2B11 UGT2B7 UNC50 UNKL UPF1 UPP1 UQCR11 UQCRC2 UQCRFS1 URB2 USP39 USP7 VAMP5 VAMP7 VAV3 VCAM1 VCAN VCF1 VGLL4 VKORC1L1 VMA22 VOPP1 VPS18 VPS26A VPS28 VPS37B VPS72 VRK1 WARS1 WASHC3 WBP1 WDR13 WDR19 WDR20 WDR25 WDR33 WDR4 WDR45B WDR5B WDR82 WDR91 WDSUB1 WIPI1 WWP1 WWTR1 XAF1 XBP1 XPO1 XRCC3 XRCC5 XXYLT1 YARS1 YBX1 YES1 YIPF3 YIPF4 YOD1 YTHDF1 YWHAH ZBED1 ZBTB22 ZBTB3 ZBTB40 ZBTB43 ZBTB44 ZC3H12A ZC3H4 ZC3HC1 ZCCHC14 ZCCHC7 ZCWPW1 ZDHHC3 ZDHHC8 ZFAND1 ZFAND2A ZFHX3 ZFP36L1 ZFP90 ZFPM1 ZHX1 ZIC2 ZMPSTE24 ZMYND12 ZMYND19 ZNF10 ZNF114 ZNF121 ZNF143 ZNF165 ZNF207 ZNF239 ZNF248 ZNF26 ZNF277 ZNF30 ZNF337 ZNF415 ZNF419 ZNF444 ZNF512 ZNF593 ZNF608 ZNF618 ZNF680 ZNF696 ZNF75D ZNF773 ZNF823 ZNF83 ZNF830 ZNF839 ZNHIT3 ZPR1 ZZEF1
